Paper: PMC11211251
Gene lists read by software from the paper's tables and supplementary files (Rummagene). Names were converted to human gene symbols, whatever the organism studied; row order is not kept.

Column: DataSheet_1.docx-0-Anti-inflammatory_cytokines
Genes (5): IL13, IL9, IL4, IL5, IL6R

Column: DataSheet_1.docx-2-Cytokine; DataSheet_1.docx-3-Cytokine
Genes (12): IL6, IL17A, IL5, IL9, IL13, IL2, CXCL8, IL15, CXCL10, CCL2, IL4, IL7
